Source: Rummagene, which extracts columns of genes from supplementary tables. Genes are given as human symbols even where the study used another organism, and not in the table's order.

Genes (113): ALDH18A1, ARFGAP1, ASNS, ATF3, ATF4, ATF6, ATP6V0D1, BAG3, BANF1, CALR, CCL2, CEBPB, CEBPG, CHAC1, CKS1B, CNOT2, CNOT4, CNOT6, CXXC1, DCP1A, DCP2, DCTN1, DDIT4, DDX10, DKC1, DNAJA4, DNAJB9, DNAJC3, EDC4, EDEM1, EEF2, EIF2AK3, EIF2S1, EIF4A1, EIF4A2, EIF4A3, EIF4E, EIF4EBP1, EIF4G1, ERN1, ERO1A, EXOC2, EXOSC1, EXOSC10, EXOSC2, EXOSC4, EXOSC5, EXOSC9, FKBP14, FUS, GEMIN4, GOSR2, H2AX, HERPUD1, HSP90B1, HSPA5, HSPA9, HYOU1, IARS1, IFIT1, IGFBP1, IMP3, KDELR3, KHSRP, KIF5B, LSM1, LSM4, MTHFD2, MTREX, NABP1, NFYA, NFYB, NHP2, NOLC1, NOP14, NOP56, NPM1, PAIP1, PARN, PDIA5, PDIA6, POP4, PREB, PSAT1, RPS14, RRP9, SDAD1, SEC11A, SEC31A, SERP1, SHC1, SKIC3, SLC1A4, SLC30A5, SLC7A5, SPCS1, SPCS3, SRPRA, SRPRB, SSR1, STC2, TARS1, TATDN2, TSPYL2, TUBB2A, VEGFA, WFS1, WIPI1, XBP1, XPOT, YIF1A, YWHAZ, ZBTB17
Column: DataSheet2.xlsx-Table_S2-Table_S2_Unfolded_protein_response_related_genes_from_hallmark_gene_sets
Caption: Click here for additional data file

Genes (15): ATF4, ATP6V0D1, CCL2, EIF2AK3, HSP90B1, NOLC1, PARN, PDIA6, PREB, STC2, TATDN2, TSPYL2, VEGFA, WFS1, WIPI1
Column: DataSheet2.xlsx-Table_S3-Table_S3_Prognosis-related_UPRRGs_screened_by_univariate_cox_regression_analysis
Caption: Click here for additional data file

Paper: PMC9214238
